Gene lists read by software from the paper's tables and supplementary files (Rummagene). Names were converted to human gene symbols, whatever the organism studied; row order is not kept.

Genes (37): NIPA1, KIF1A, CPT1C, L1CAM, SPG21, FA2H, AP4B1, UCHL1, CYP7B1, CAPN1, B4GALNT1, PLP1, SPART, CTSC, MAG, WASHC5, ENTPD1, SPG11, ATL1, HSPD1, SLC33A1, SPG7, PNPLA6, AMPD2, REEP1, BSCL2, DDHD1, NT5C2, RTN2, GJC2, GBA2, DDHD2, SPAST, ZFYVE26, AP5Z1, KIF5A, ATP13A2
Column: ijms-20-03848.nxml--Disease
Caption: involvement, and availability of mouse models with special emphasis in upper motor neuron defects (**Table 1**)  Genes for motor neuron disease with upper motor neuron involvement, the mouse models generated, and the investigation of the cortical component of motor neuron circuitrySPG5ASPG7SPG11SPG15SPG20SPG21SPG26SPG28SPG30SPG35SPG39SPG44SPG45SPG46SPG47SPG48SPG54SPG63SPG64SPG75SPG76SPG78SPG79SPG3ASPG4SPG6SPG8SPG10SPG12SPG13SPG17SPG31SPG42SPG73SPG1SPG2PLS

Paper: PMC6720674
